Paper: PMC13437050
Source: Rummagene, which extracts columns of genes from supplementary tables. Genes are given as human symbols even where the study used another organism, and not in the table's order.

Column: BPA-9999-e70129-s016.xlsx-DEG_list-Unnamed_1
Genes (272): ABCG1, ACOX2, ADAMTS1, ADAMTS16, AEBP1, AGR2, AKR1C2, AMTN, ANXA13, APOL6, APOLTP, AQP11, ARHGAP11A-SCG5, ARX, ATOH8, ATP10A, BATF2, BCL2A1, BGN, BMF, BMP4, BST2, C4BPB, C5, CA9, CALB2, CBLN2, CCDC71L, CCL5, CCN5, CD248, CD4, CD55, CDH1, CDH11, CEACAM1, CELF2, CEMIP, CFB, CFH, CGB5, CGB8, CIMAP1B, CLDN11, CLDN2, CMPK2, COL11A1, COL1A1, COL1A2, COL3A1, COL6A3, COL8A1, CPLX2, CRISPLD2, CRTAC1, CRYBG1, CXCL1, CXCL10, CXCL3, CXCL5, CYP1A1, CYP1B1, CYP2J2, DACT1, DCDC2, DCN, DDR2, DDX60, DDX60L, DHRS3, DHX58, DIRAS3, DOCK2, DPP4, DRD1, DTX3L, DYSF, EDN1, EIF2AK2, ELN, ENG, ENPP2, EPSTI1, ETV7, EVI2A, FAT3, FBLN2, FCGBP, FGA, FGL1, FLRT3, FSTL4, GALNT9, GBP1, GBP4, GBP5, GPR141, GPX2, GREM1, HELZ2, HEPH, HERC5, HERC6, HGD, HLA-B, HLA-DMB, HLA-F, HNF1A, HSH2D, HTR2B, ID1, ID2, ID3, ID4, IDO1, IFFO1, IFI16, IFI27, IFI35, IFI44, IFI44L, IFI6, IFIH1, IFIT1, IFIT2, IFIT3, IFIT5, IFITM1, IFITM2, IFITM3, IL24, INHBB, INSL4, INSYN2B, IRF7, IRF9, ISG15, ISG20, ISLR, ITGA8, ITIH2, ITIH5, JPH3, KCNJ6, KRT34, LAMA2, LAMP3, LAP3, LBP, LGALS9, LGR6, LOXL1, LOXL3, LRRC32, LY6K, MAN1A1, MDGA1, MEGF6, MMP14, MRGPRF, MTUS1, MUC5AC, MUC5B, MX1, MX2, MXRA8, NANOS1, NLRC5, NOG, NTRK3, OAS1, OAS2, OAS3, OASL, ODAPH, OLFML1, PAMR1, PARP10, PARP12, PARP14, PARP9, PATL2, PDE3A, PDGFRB, PDGFRL, PEG10, PIK3IP1, PLEKHA4, PLIN4, PLSCR1, PNPT1, PPM1K, PRG4, PRICKLE2, PRRX1, PTGDS, PTGIS, PTGS2, RAB37, RARB, RASGRP3, RASSF9, REC8, RERG, RET, RGS5, RHOV, RIGI, RSAD2, RSPO3, RTP4, S100P, SAMD9, SAMD9L, SAMHD1, SCARA5, SCG2, SECTM1, SERPINI1, SFRP5, SHFL, SIDT1, SLC15A3, SLC1A3, SLC23A1, SLC3A1, SLITRK6, SMIM31, SMIM48, SMOC1, SOX2, SP110, SPARC, SPDEF, SPOCD1, SPTSSB, STAT1, STAT2, SULT2B1, SUSD2, TAP1, TENT5A, THBS2, THEMIS2, TIPARP, TM4SF20, TM4SF4, TMC8, TMEM140, TMEM156, TMEM86A, TNFRSF11B, TNFSF10, TNFSF13B, TNS4, TRANK1, TRIM14, TRIM21, TRIM22, TRIM31, TRIM69, TXK, TYMP, UBA7, UBE2L6, UPK3B, USP18, VAMP5, VCAM1, VIPR1, XAF1, ZIC1

Column: BPA-9999-e70129-s016.xlsx-DEG_list-Unnamed_2
Genes (270): ABCG1, ACOX2, ADAMTS1, ADAMTS16, AEBP1, AGR2, AKR1C2, AMTN, ANXA13, APOL6, AQP11, ARHGAP11A-SCG5, ARX, ATOH8, ATP10A, BATF2, BCL2A1, BGN, BMF, BMP4, BST2, C4BPB, C5, CA9, CALB2, CBLN2, CCDC71L, CCL5, CCN5, CD248, CD4, CD55, CDH1, CDH11, CEACAM1, CELF2, CEMIP, CFB, CFH, CGB5, CGB8, CIMAP1B, CLDN11, CLDN2, CMPK2, COL11A1, COL1A1, COL1A2, COL3A1, COL6A3, COL8A1, CPLX2, CRISPLD2, CRTAC1, CRYBG1, CXCL1, CXCL10, CXCL3, CXCL5, CYP1A1, CYP1B1, CYP2J2, DACT1, DCDC2, DCN, DDR2, DDX60, DDX60L, DHRS3, DHX58, DIRAS3, DOCK2, DPP4, DRD1, DTX3L, DYSF, EDN1, EIF2AK2, ELN, ENG, ENPP2, EPSTI1, ETV7, EVI2A, FAT3, FBLN2, FCGBP, FGA, FGL1, FLRT3, FSTL4, GALNT9, GBP1, GBP4, GBP5, GPR141, GPX2, GREM1, HELZ2, HEPH, HERC5, HERC6, HGD, HLA-B, HLA-DMB, HLA-F, HNF1A, HSH2D, HTR2B, ID1, ID2, ID3, ID4, IDO1, IFFO1, IFI16, IFI27, IFI35, IFI44, IFI44L, IFI6, IFIH1, IFIT1, IFIT2, IFIT3, IFIT5, IFITM1, IFITM2, IFITM3, IL24, INHBB, INSL4, INSYN2B, IRF7, IRF9, ISG15, ISG20, ISLR, ITGA8, ITIH2, ITIH5, JPH3, KCNJ6, KRT34, LAMA2, LAMP3, LAP3, LBP, LGALS9, LGR6, LOXL1, LOXL3, LRRC32, LY6K, MAN1A1, MDGA1, MEGF6, MMP14, MRGPRF, MTUS1, MUC5AC, MUC5B, MX1, MX2, MXRA8, NANOS1, NLRC5, NOG, NTRK3, OAS1, OAS2, OAS3, OASL, ODAPH, OLFML1, PAMR1, PARP10, PARP12, PARP14, PARP9, PATL2, PDE3A, PDGFRB, PDGFRL, PEG10, PIK3IP1, PLEKHA4, PLIN4, PLSCR1, PNPT1, PPM1K, PRG4, PRICKLE2, PRRX1, PTGDS, PTGIS, PTGS2, RAB37, RARB, RASGRP3, RASSF9, REC8, RERG, RET, RGS5, RHOV, RIGI, RSAD2, RSPO3, RTP4, S100P, SAMD9, SAMD9L, SAMHD1, SCARA5, SCG2, SECTM1, SERPINI1, SFRP5, SHFL, SIDT1, SLC15A3, SLC1A3, SLC23A1, SLC3A1, SLITRK6, SMIM31, SMOC1, SOX2, SP110, SPARC, SPDEF, SPOCD1, SPTSSB, STAT1, STAT2, SULT2B1, SUSD2, TAP1, TENT5A, THBS2, THEMIS2, TIPARP, TM4SF20, TM4SF4, TMC8, TMEM140, TMEM156, TMEM86A, TNFRSF11B, TNFSF10, TNFSF13B, TNS4, TRANK1, TRIM14, TRIM21, TRIM22, TRIM31, TRIM69, TXK, TYMP, UBA7, UBE2L6, UPK3B, USP18, VAMP5, VCAM1, VIPR1, XAF1, ZIC1

Column: BPA-9999-e70129-s016.xlsx-DEG_list-Unnamed_16
Genes (141): ACOX2, AEBP1, AGR2, AMTN, ANXA13, AQP11, ATOH8, BATF2, BGN, BMF, BMP4, BST2, C5, CCL5, CCN5, CD248, CDH1, CDH11, CEMIP, CGB8, CLDN2, CMPK2, COL11A1, COL1A1, COL1A2, COL3A1, COL6A3, COL8A1, CPLX2, CRISPLD2, CRTAC1, CXCL1, CXCL3, CXCL5, CYP1A1, CYP1B1, DACT1, DCDC2, DCN, DDX60, DHRS3, DHX58, DIRAS3, DOCK2, DYSF, ENG, ENPP2, EPSTI1, FGA, FGL1, FLRT3, FSTL4, GDF1, GPX2, GREM1, HELZ2, HERC6, HGD, HLA-DMB, HMSD, ID2, ID3, ID4, IDO1, IFI27, IFI44, IFI44L, IFI6, IFIH1, IFIT1, IFIT2, IFIT3, IFITM1, IL24, INSL4, INSYN2B, IRF7, IRF9, ISG15, ISG20, ISLR, ITGA8, ITIH5, KCNJ6, LAMP3, LBP, LGR6, LY6K, MDGA1, MEGF6, MUC5B, MX1, MX2, NOG, NTRK3, OAS1, OAS2, OAS3, OASL, PARP10, PARP9, PDE3A, PDGFRB, PDK4, PLEKHA4, PLSCR1, PRG4, PTGDS, PTGS2, RASSF9, REC8, RERG, RHOV, RIGI, RSAD2, SAMD9, SAMD9L, SAMHD1, SCARA5, SERPINI1, SIDT1, SLC15A3, SLC1A3, SLC23A1, SLITRK6, SMIM48, SMOC1, SPDEF, STAT1, SUSD2, THBS2, THEMIS2, TIPARP, TM4SF4, TNS4, TPTEP2-CSNK1E, TRIM31, UPK3B, USP18, VIPR1, XAF1

Column: BPA-9999-e70129-s016.xlsx-DEG_list-Unnamed_17
Genes (140): ACOX2, AEBP1, AGR2, AMTN, ANXA13, AQP11, ATOH8, BATF2, BGN, BMF, BMP4, BST2, C5, CCL5, CCN5, CD248, CDH1, CDH11, CEMIP, CGB8, CLDN2, CMPK2, COL11A1, COL1A1, COL1A2, COL3A1, COL6A3, COL8A1, CPLX2, CRISPLD2, CRTAC1, CXCL1, CXCL3, CXCL5, CYP1A1, CYP1B1, DACT1, DCDC2, DCN, DDX60, DHRS3, DHX58, DIRAS3, DOCK2, DYSF, ENG, ENPP2, EPSTI1, FGA, FGL1, FLRT3, FSTL4, GDF1, GPX2, GREM1, HELZ2, HERC6, HGD, HLA-DMB, HMSD, ID2, ID3, ID4, IDO1, IFI27, IFI44, IFI44L, IFI6, IFIH1, IFIT1, IFIT2, IFIT3, IFITM1, IL24, INSL4, INSYN2B, IRF7, IRF9, ISG15, ISG20, ISLR, ITGA8, ITIH5, KCNJ6, LAMP3, LBP, LGR6, LY6K, MDGA1, MEGF6, MUC5B, MX1, MX2, NOG, NTRK3, OAS1, OAS2, OAS3, OASL, PARP10, PARP9, PDE3A, PDGFRB, PDK4, PLEKHA4, PLSCR1, PRG4, PTGDS, PTGS2, RASSF9, REC8, RERG, RHOV, RIGI, RSAD2, SAMD9, SAMD9L, SAMHD1, SCARA5, SERPINI1, SIDT1, SLC15A3, SLC1A3, SLC23A1, SLITRK6, SMOC1, SPDEF, STAT1, SUSD2, THBS2, THEMIS2, TIPARP, TM4SF4, TNS4, TPTEP2-CSNK1E, TRIM31, UPK3B, USP18, VIPR1, XAF1
